Paper: PMC5567270
Source: Rummagene, which extracts columns of genes from supplementary tables. Genes are given as human symbols even where the study used another organism, and not in the table's order.

Column: 41598_2017_Article_6300.nxml--mRNA
Caption: changes may be correlated with the changes in secreted miRNAs. The mRNA levels of 5**1**  Significant correlations between miRNAs in fetal plasma and transcripts in fetal brainHSPA5−0.92RPL10LENG−0.61HYOU1−0.55FANCG−0.58XBP1−0.50EPHB4NOVA2
Genes (8): ENG, HYOU1, RPL10L, NOVA2, EPHB4, FANCG, HSPA5, XBP1
